Gene lists read by software from the paper's tables and supplementary files (Rummagene). Names were converted to human gene symbols, whatever the organism studied; row order is not kept.

Genes (54): ACP7, ALDH3A1, B3GALT6, C15orf62, C1orf116, CD55, CERKL, CHST11, COL17A1, CPA4, CSMD3, DHFR, DUSP4, EFNB2, FERMT1, FOSL1, FTH1, GJB3, GPAT3, HAS3, HYAL3, ITPRID2, KRT80, KRT81, LAMC2, LYPD3, MECOM, MISP, MMP1, MORN4, MRPL24, NCAPH2, NR2F2, NRP1, P3H2, PALLD, PERP, PIGQ, PLEK2, PPARG, PRDM1, RNF223, ROBO1, SBF1, SEMA3C, SFR1, SGK1, STX11, TEX14, TMEM158, TMEM200A, VAMP2, VCAN, WNT9A
Column: 12964_2026_3047_MOESM2_ESM.xlsx-Upregulated_54_2-Gene_Symbol; 12964_2026_3047_MOESM2_ESM.xlsx-GeneList_for_tools-Upregulated_54

Genes (179): ABCA12, ACER2, ADAMTS7, ADGRB1, ADGRG1, AKAP6, AKT3, ANKRD46, ANO4, ARHGAP18, ARNT2, ATP8A1, B3GALT5, BANK1, CA13, CAMK4, CAPN6, CCN3, CCNJL, CEMIP, CGN, CITED4, CLCNKB, CNTNAP2, COL9A3, CORO1A, CPQ, CRABP2, CYB5R2, CYP4F12, DISC1, DNAH6, DUOX2, E2F5, EFR3A, EHF, EPN3, EPPK1, EPS8, ESRRB, ETV7, FAM91A1, FHAD1, FRMD3, FRMD4B, FRMPD2, FRY, FXYD6, FZD2, GAB3, GABRE, GATA6, GLI2, GPM6A, GPR161, GPRC5C, GRINA, HDAC9, HEG1, HLA-DRA, HSPG2, ID3, IGSF9, INPP4B, INPP5D, INSYN1, INTS6L, IQCN, IRS1, ITGA7, JPH1, KCNQ3, KCNS3, KIF5C, KLHDC7A, KRT23, KRTAP2-3, KRTAP3-1, LIN7A, LRAT, LY6E, LYNX1, MAGI1, MAML2, MEX3A, MLH3, MN1, MOXD1, MROH6, MTUS1, MYD88, MYL2, MYRIP, NCAM1, NDRG4, NEK3, NFASC, NFATC4, NFE2, NGFR, NKX1-2, NOD2, NOL4L, NOS1AP, NPR3, OR51B2, OR51B4, OR51B5, OR51I1, OR51I2, PABPC1, PACSIN1, PAH, PDE3B, PEG10, PGAP1, PIK3AP1, PLCB2, PLCH1, PLEKHA4, PLEKHD1, PLEKHG1, PLEKHS1, PRKCG, PROM1, PTCHD4, PTK2, PTPRE, RAB37, RAG1, RASEF, RASGRF1, RCAN2, RCOR2, RNF43, RPS6KA2, RRM2B, RUBCNL, SAMD12, SAV1, SCARA3, SERPING1, SESN3, SLC16A6, SLC1A3, SLC2A3, SLCO3A1, SMIM3, SOX4, SPARC, SPTBN2, SQLE, SYBU, SYNE4, SYT1, TAF2, TENM3, THBS1, TLE3, TMEM132B, TMEM229B, TMEM64, TMEM67, TNFSF18, TNNC1, TNRC6B, TP53INP1, TRIM22, UBE2L6, VASH2, VASN, VIRMA, VSNL1, VTCN1, ZBTB18, ZBTB20, ZMAT1, ZNF214, ZNF704
Column: 12964_2026_3047_MOESM2_ESM.xlsx-Downregulated_179_2-Gene_Symbol; 12964_2026_3047_MOESM2_ESM.xlsx-GeneList_for_tools-Downregulated_179

Paper: PMC13637197
